Source: Rummagene, which extracts columns of genes from supplementary tables. Genes are given as human symbols even where the study used another organism, and not in the table's order.

Genes (10): C12orf57, C2, C3, C4A, C5, C6, C7, C9, CD80, NDUFA2
Column: ao2c03368.nxml--compound_1
Caption: activity of the above-mentioned compounds on BACE1 and GSK3β were tested in this study (**Table 1**)  Inhibitory Activity of the Compound on BACE1 and GSK3βB6B7B8C1C2C3C4C5C6C7C8C9C10C11LY2811376d

Paper: PMC9476211
